Paper: PMC3667736
Source: Rummagene, which extracts columns of genes from supplementary tables. Genes are given as human symbols even where the study used another organism, and not in the table's order.

Column: NIHMS53127-supplement-6.xlsx-Supplementary_Table_22-Unnamed_5
Caption: 0.001 threshold (loci defined by FDR<0.001 and FDR<0.01 shown in Supplementary Tables 13 and **14**)
Genes (50): ZNF831, ST8SIA4, B4GALNT3, ZNF804A, RBFOX1, ZGPAT, BICC1, KMT2A, CACNA2D2, JAK2, BBX, CNTRL, LTB4R, TMPRSS3, PIK3C2G, WDR86, TSHR, BCL2L11, GIMAP4, AGAP2, FHOD3, ANKS1A, ZNF652, CDK2AP1, UBAC2, FRRS1L, PCSK9, FAM178B, CD247, CARD9, PLEKHA5, PELP1, SPATA2, SIDT1, SLC2A13, GATA3, PTPRC, PLPP1, VWF, CMIP, TGFBR3, SLCO1B1, SGF29, IL6, LRRC71, CIT, ERC2, MBD6, FYCO1, ACTL8

Column: NIHMS53127-supplement-5.xlsx-Sheet1-Unnamed_1
Caption: (Fig. 3), all of which showed suggestive significance (5×10−5≤P<5×10−8) in the standard association analysis (**Supplementary Table 13**)
Genes (136): ANKRD55, IL21, GNA12, IKZF1, NOTCH2, RNASET2, IL23R, SH2B3, INAVA, IKZF3, CXCL5, KPNA7, SPRED2, ZFP90, CDC37, NR5A2, ITGAL, TNFRSF14, IRF5, FAP, ADCY3, SLAIN2, JAK2, CCL7, CD28, NFKB1, SMAD3, SLC26A3, LACC1, ITLN1, RNF186, RGS14, HORMAD2, NXPE1, CTIF, STAT4, NDFIP1, LPXN, INTS11, DAP, ST7, TSPAN14, STAT3, IL27, GPR183, IL2RA, ZMIZ1, PLAU, TUBD1, PTPN2, KSR1, IFNG, PRKD2, RORC, NKX2-3, RASGRP1, CRTC3, ZNF831, JAZF1, FOSL2, CEP72, PDGFB, FOSL1, TNFSF15, TAGAP, HDAC7, IL10, LRRK2, PNKD, SIK2, CXCR5, TM9SF4, IPMK, RIT1, IFNGR2, BACH2, PPM1G, CUL2, ATG16L1, UBE2L3, CARD9, RSPO3, FUT2, SP140, HOXA11, THEMIS, CPEB4, HNF4A, CDKAL1, DNMT3B, ZNF300, AUH, SLC7A10, CD40, HLA-DQA1, MMEL1, CD6, BLTP1, FCGR2A, GIPC2, FCAR, PRKCB, CD226, PARK7, OSGIN2, DENND1B, FOS, PUS10, GPR35, PTGIR, LSP1, RPS6KA4, SFMBT1, MMP24, SBNO2, PRM1, ZGPAT, HLA-C, MST1, MAML2, ICOSLG, GPR65, ZNF365, HHEX, ERAP2, BANK1, IL18RAP, DUSP16, PLCL1, NOD2, PPP5C, SKAP2, MAP3K8, EPO, RSBN1, THADA

Column: NIHMS53127-supplement-7.xlsx-Sheet1-Unnamed_2
Genes (296): TSPAN4, SDHD, KMT2A, SUSD1, GSDMB, SLC25A20, RIC8B, IL2, USP19, RPL18, PRKAR2A, PPP1R1B, DEAF1, PRKCB, PRDM1, GNAI2, RASSF1, HLA-B, MST1, TMEM116, CRYAB, UBA7, TCAP, NAA25, TUSC2, FUT2, CDHR5, LAYN, PEX13, TEX22, ARCN1, CXCR2, CDHR4, TREH, DAG1, TCF4, CA11, ZPBP2, DLAT, HADH, SIK2, CISH, EPS8L2, SEMA3F, LAMB2, DEMA1, TMEM121, EAF2, LRRC3C, NEUROD2, MYC, STRN4, GPR35, SH2B3, IL21, PTBP3, KLHDC8B, MTA1, TMEM263, MMEL1, CDK12, AQP12A, TNP2, APEH, MED1, TIMM8B, HOATZ, FKRP, IFRD2, UQCRC1, RPS6KA4, TRPT1, ALDH2, NRROS, ACAD10, STIP1, SLC1A5, SCT, FGF21, BTG4, SLC38A3, NTN5, IP6K1, PHETA1, AMIGO3, PSMD3, TTC36, STARD3, CD226, USP34, TTC34, MIEN1, CDH3, UCN2, ARPC2, DNAJC4, ILDR1, PTPN11, ATXN2, KIAA1958, HECTD4, CYB561D2, RMI2, MACROD1, CXCR5, CDH1, RASIP1, CACNA2D2, NCKIPSD, RPL6, TRAPPC10, MED24, BAD, PLCB3, GMPPB, IFT46, GOLGB1, NPRL2, CRIP1, CYP2U1, TMEM89, ZMYND10, DIXDC1, IQCB1, MAMSTR, DOK6, FDXACB1, PRXL2B, PIDD1, KIF1A, MTERF2, FBXO40, CSF3, PRM2, WDR6, TALDO1, GPX1, REL, DRD4, SDHC, ERBB2, GATD1, SPHK2, NICN1, RSPH1, ERP29, POLR2L, SGMS2, SULT2B1, THRA, PRM3, MAPKAPK3, SLC26A6, PAPOLG, SMPD3, PPP2R1B, VEGFB, CELSR3, TEDC1, IHO1, MON1A, TMBIM1, DALRD3, COL7A1, GRB7, PHLDB1, PNKD, SLC15A2, SACK1E, BRAP, C3orf62, INKA1, PRM1, GSDMA, NDUFAF3, PWP2, ADAD1, NKX2-3, FLRT1, ORMDL3, PUS10, TMPRSS3, C11orf52, PRDX5, AAMP, SPACA4, PIH1D2, RBM17, IRF4, GNAT1, CXCR1, BLTP1, HHEX, DDX6, TRMT112, HCLS1, HYAL2, FBXL20, IP6K2, AQP12B, PGAP3, CD28, TRAFD1, PPP1R14B, GPR137, CFAP126, NFATC2, ESRRA, MST1R, CFAP68, TCTA, NKAPD1, SHISA5, TRAIP, FERMT3, IMPDH2, USP4, MPZ, HEMK1, RFX4, HLA-DRB1, LSMEM2, KIF11, DNMT3L, RHOA, SANBR, IDE, XPO1, SLC7A10, C3orf18, HYAL3, HYAL1, CD151, QRICH1, GATD3, RBM6, DOCK3, CATSPERZ, BACH2, DBP, ARIH2, SOCS1, HES5, MAPKAPK5, CHP2, HDAC7, TNFRSF14, BSN, IL2RA, FOXP1, SLC25A22, CAMKV, CRACR2B, PANK4, CCDC71, PRKD2, TMEM25, CATIP, IKZF3, GPBAR1, FKBP2, CRY1, BCL2L11, ALG9, CCDC88B, RUFY4, P4HTM, LEF1, FUT1, PLCH2, SEMA3B, CRIP2, NUDT22, HSPB2, ACOXL, DACT3, RPLP2, PNMT, HSDL2, CEND1, RBM5, PNPLA2, PTPN2, UBASH3A, PACS2, ZFP90, CUX2, RNF123, KCNK4, ICOSLG, IZUMO1, TMEM115, TMEM80, PFKFB4, AMT, EXOC2

Column: NIHMS53127-supplement-4.xlsx-Supplementary_Table_20-Unnamed_5
Caption: the 163 confirmed IBD loci22 in a functional similarity network (Supplementary Fig. 9 and **Supplementary Table 12**)
Genes (26): NKX2-3, CXCR5, FUT2, NRROS, PTBP3, IRF4, HHEX, CD151, ZFP90, SOCS1, ZPBP2, EXOC2, PRKCB, FOXP1, RIC8B, IQCB1, UBASH3A, TEDC1, SLC7A10, PRDM1, PRDX5, NFATC2, ICOSLG, SDHC, LEF1, PTPN2
